Paper: PMC9354357
Gene lists read by software from the paper's tables and supplementary files (Rummagene). Names were converted to human gene symbols, whatever the organism studied; row order is not kept.

Column: 12859_2022_4859_MOESM1_ESM.docx-10-Upstream_Regulator
Caption: Here, \documentclass[**1**]  Additional file 1. Document contains interpretation of the fused inverse-normal (FIN) method, details of RNA-seq raw data processing using GALAXY, brief description of the simulation method, results of scenario 2 considered for meta-analysis and Ingenuity pathway analysis results
Genes (264): EZH2, MEOX2, CDK2, DDB2, ENG, SPP1, HOXA5, NLRC5, RUVBL1, CBX3, E2F1, ZNF217, ZMYND10, ELN, MSTN, TEAD4, YAP1, ACE, OSMR, WWTR1, USP18, NCF1, IGFBP5, NT5E, TMPO, ASCL1, LTBR, BCL6, SMO, CEBPB, MYD88, SERPINH1, PARP9, HELLS, HSPB1, IFIH1, MKI67, CEBPD, ID1, APOE, TNFRSF1A, MUC1, NGFR, HMOX1, C1QA, CCR1, MYBL2, VEGFA, CALR, ETV4, JAG1, TYROBP, DLL4, TSPO, HOXA7, GDF15, GMNN, EGFR, AEBP1, MMP9, SOX6, PDGFC, EBF1, PIM1, SPARC, SOX4, TGFB1, ANXA2, HAND2, ZEB1, AURKA, THBS1, ERBB2, CDK1, SOX9, BAX, MCL1, GPX1, RARA, HOXA10, SMAD1, E2F2, FAS, MEX3A, CIP2A, FN1, EDNRA, RND3, ADAMTS12, AKT1, S100A4, MAP3K14, PTGER4, ICAM1, TEAD2, AURKB, PLAT, GLIS2, PLK1, RBL1, CXCR4, CD14, ITGA4, MECOM, PRKD1, PRDM1, COL1A1, C3AR1, MMP2, MMP14, NR5A2, NFKBIA, IRF7, BIRC5, NOX4, FZD7, MAPK7, ITGA5, S100A9, PLAUR, PTGS1, TLR2, MYC, TIMP3, TNFSF13B, C3, ETS1, CXCL8, ID4, TLR3, LGALS3, RIPK1, SOCS3, NUPR1, BIRC3, TEAD3, ARHGAP31, LATS2, LGALS1, BRCA2, ETV1, ABCB4, PARP14, NOTCH3, POSTN, SNAI2, BGN, DCN, NEDD9, ACKR3, ANGPT2, EFEMP1, TREM1, PLA2G5, PLAU, CYBA, MAFB, TYMS, NRP1, MELK, F2R, RUNX3, ID3, EPHA2, COL18A1, CGAS, TRIB3, SPHK1, LAMC1, TNFAIP3, CHEK1, SULF2, STK40, ATF3, ANXA1, YBX1, CISH, IGFBP7, WNT5A, GAS2L3, PDGFRA, CCN2, HMGA1, TFAP2A, ADM, E2F5, CD44, CCND1, JUN, SOX2, HEY1, CIITA, TNFAIP6, S100A8, PGF, ADAM12, TCF3, IGFBP2, CDH2, SAMSN1, NFKB2, RUNX1, GAPDH, TGFB1I1, CTSS, INHBB, TNFRSF1B, LOX, DPP4, CD36, HAS2, BCL6B, CLU, ACVRL1, TBX2, ACTB, TGFB2, FOXM1, TRAF3IP2, CKS1B, CTSB, HLX, NR1H3, LEF1, HNRNPAB, IRF1, IFI16, EFNA2, TP53, SPRY2, PDGFRB, TIMP1, HOXD10, NAMPT, CDK4, ITGB2, MAP3K1, PSMB9, MCM7, CD40, CPXM1, ACTL6A, KLF6, ATF5, IL33, CASP3, EFNA4, PTTG1, NEDD4, SHC1, AIF1, PROCR, IL10RA, H1-2, CCN1, CDKN1A, SOX11, S100A6, DES, AR, TWIST1, DNASE2, KDR, SPI1

Column: 12859_2022_4859_MOESM1_ESM.docx-11-Upstream_Regulator
Genes (21): MFSD2A, REST, MKNK1, FMR1, SNCA, GRIN3A, TCF7L2, PHF21A, MAPT, PSEN1, HTT, DSCAM, BDNF, MECP2, DMD, NFASC, APP, HDAC4, SLC30A3, CREB1, DSCAML1

Column: 12859_2022_Article_4859.nxml--DEGs
Caption: Of the DEGs with conflicting direction of expression across studies, 182 out of 23**5**  Top 10 differentially expressed genes (DEGs) with mismatched direction of expression across datasets identified by the fused inverse-normal methodCMTM6RAD51NOS1APMSANTD1PGM2PSD3GPR82SPTBN4TSPAN6ARHGEF28
Genes (10): MSANTD1, ARHGEF28, CMTM6, TSPAN6, PSD3, GPR82, NOS1AP, PGM2, RAD51, SPTBN4

Column: 12859_2022_Article_4859.nxml--DEGs_1
Genes (8): ATP1B1, DNAJC6, RASGRF2, ATP8A1, MFSD6, JAKMIP3, SERPINI1, PRKACB
